Paper: PMC8435543
Source: Rummagene, which extracts columns of genes from supplementary tables. Genes are given as human symbols even where the study used another organism, and not in the table's order.

Column: v1.xml-Table_1-Gene
Genes (5): FLT1, PECAM1, ANGPT2, ANGPT1, GAPDH
